Paper: PMC9886283 (part 126 of 238)
Gene lists read by software from the paper's tables and supplementary files (Rummagene). Names were converted to human gene symbols, whatever the organism studied; row order is not kept.

Column: Table1.XLSX-target_module_dn_symbol-Unnamed_82
Caption: Click here for additional data file
Genes (2393): AADAC AAGAB AARS1 ABCA3 ABCA5 ABCB6 ABCC2 ABCC3 ABCC4 ABCC6 ABCC9 ABCE1 ABCF1 ABHD14A ABHD17B ABHD18 ABHD8 ABI2 ACACA ACADVL ACAT2 ACKR1 ACKR4 ACOT11 ACOT9 ACSBG1 ACSL5 ACTB ACTG2 ACTL6B ACTN1 ACTN4 ACTR10 ACTR1A ACVR1 ACVRL1 ADA ADAM10 ADAM30 ADAM8 ADAM9 ADAMTS2 ADAMTS6 ADAMTS8 ADAP2 ADARB1 ADGRA2 ADGRE5 ADH1A ADH5 ADI1 ADORA2B ADPRH ADRA2A ADSL AFAP1 AFG3L2 AFTPH AGA AGAP2 AGBL5 AGGF1 AGPAT1 AGPAT4 AGPAT5 AGT AGTR1 AHCY AHDC1 AIDA AIRIM AJAP1 AK1 AKAP10 AKAP17A AKAP3 AKAP5 AKAP8 AKR1B1 AKR7A2 ALDH18A1 ALDH1A1 ALDH1A3 ALDH1B1 ALDH3A1 ALDH3B1 ALDH9A1 ALDOA ALG3 ALOX15B ALOXE3 AMIGO2 AMOT AMPD1 AMT ANAPC1 ANAPC15 ANGPTL7 ANKMY2 ANKRD1 ANKRD6 ANO2 ANP32A ANP32E ANTKMT ANXA2 ANXA3 ANXA5 ANXA6 ANXA7 AOC2 AP1S1 AP1S2 AP2S1 AP3B2 AP4E1 AP4M1 APBA2 APEH APEX1 APEX2 APOBEC2 APOBR APOM APOO APPBP2 APPL1 ARAP1 ARB2A ARF1 ARF3 ARFGAP2 ARFIP2 ARG2 ARHGAP1 ARHGAP12 ARHGAP19 ARHGAP33 ARHGAP4 ARHGAP44 ARHGDIB ARHGEF28 ARHGEF3 ARHGEF7 ARID5A ARL1 ARL2BP ARL5A ARL6IP5 ARMC6 ARMCX4 ARNT2 ARPC1A ARPC1B ARPC2 ARPC3 ARPC4 ARPC5 ARPC5L ARPP19 ARSA ARSJ ASAH1 ASB6 ASCL1 ASF1A ASGR1 ASH2L ASIC2 ASPH ASPHD1 ASPSCR1 ASS1 ATAD2 ATF1 ATF2 ATF4 ATG2B ATG4B ATG9A ATMIN ATP13A1 ATP1A3 ATP1B3 ATP2A3 ATP2B1 ATP2C2 ATP5F1A ATP5F1E ATP5IF1 ATP5MC1 ATP5MC2 ATP5ME ATP5MF ATP5MJ ATP5PF ATP6V0E1 ATP6V0E2 ATP6V1B2 ATP6V1D ATP6V1E1 ATP6V1G1 ATP8A1 ATP8A2 ATP9A ATR ATXN2L AUNIP AURKA AURKAIP1 AURKB AVL9 AZGP1 B2M B3GALT4 B3GAT1 B3GAT3 B4GALT7 B4GAT1 BAG3 BAG5 BAIAP3 BAK1 BAMBI BANP BATF3 BAZ1A BAZ2A BBS9 BCAS3 BCCIP BCL2L14 BCL7B BCLAF1 BDH1 BDH2 BEAN1 BECN1 BEND5 BFSP1 BHLHE40 BHMT2 BID BIN1 BIN3 BIRC5 BLCAP BLMH BLTP2 BLVRA BMAL2 BMI1 BMPR2 BOLA1 BRD1 BRD3 BRF1 BRINP1 BRPF1 BRSK2 BSPRY BTBD1 BTBD8 BTRC BUB1 BUB1B BUB3 BUD23 BZW1 C10orf95 C11orf24 C1S C2 C21orf91 C2CD5 C3orf18 C7 CA12 CA4 CA5B CA8 CAAP1 CACFD1 CACNA1C CACNA1G CACNB3 CACNB4 CACNG2 CAD CADM3 CALU CAMK2B CAMK2N1 CAMKV CAMSAP1 CAMSAP2 CAMTA2 CAND1 CANT1 CAP1 CAP2 CAPN10 CAPN2 CAPNS1 CAPZA2 CAPZB CARD10 CARD14 CARM1 CASC3 CASD1 CASK CASP9 CAST CAV2 CBFB CBLC CBR3 CBX1 CBX3 CCDC121 CCDC68 CCDC85B CCDC86 CCHCR1 CCL16 CCN5 CCNA2 CCNE1 CCNF CCNG1 CCNI CCR4 CCR5 CCRL2 CCS CCT4 CCT5 CCT6A CCT7 CD151 CD1A CD300A CD320 CD4 CD40 CD47 CD5 CD53 CD69 CD81 CD86 CD93 CDC123 CDC20 CDC23 CDC25A CDC25B CDC25C CDC34 CDC42 CDC42BPA CDC42BPB CDC42EP1 CDCA3 CDCA4 CDH1 CDH13 CDH8 CDH9 CDIPT CDK1 CDK19 CDK2AP1 CDK3 CDK4 CDK7 CDK9 CDKL2 CDKL3 CDKN2A CDKN2AIP CDKN2C CDKN3 CEMIP2 CENPA CENPB CENPC CENPN CENPQ CEP164 CEP55 CERS4 CERS6 CETN2 CFAP410 CFAP46 CFB CFD CHAF1B CHCHD3 CHEK2 CHERP CHIC2 CHML CHMP4A CHMP6 CHPT1 CHST11 CIAPIN1 CIB1 CIC CIRSR CIT CITED1 CKAP2 CKAP5 CKB CKMT2 CKS1B CKS2 CLCN2 CLDN7 CLEC16A CLEC1A CLIC1 CLIP3 CLK2 CLN6 CLN8 CLPB CLPP CLPTM1 CLTA CLTCL1 CMC2 CNBP CNDP2 CNGA1 CNIH1 CNKSR1 CNN1 CNN2 CNNM1 CNNM2 CNOT7 CNOT9 CNP CNR2 CNTN1 CNTN2 CNTRL COA1 COASY COG2 COG4 COIL COL13A1 COL14A1 COL17A1 COL3A1 COL5A3 COL9A2 COLEC12 COMMD4 COPB2 COQ3 CORO1A CORO1C COX10 COX15 COX6A1 COX7A2 COX8A CPE CPLANE1 CPSF4 CPTP CRABP1 CREB1 CREB3L2 CREBL2 CRELD2 CRH CRISP2 CRISP3 CRK CRMP1 CROCC CRTAP CRYL1 CRYZ CSE1L CSF2RA CSNK1A1 CSNK1G1 CSNK1G3 CSNK2B CSPG5 CSPP1 CSRNP2 CSRNP3 CSRP1 CST3 CST7 CTBP1 CTDP1 CTNNB1 CTSK CUEDC2 CUL2 CUL5 CUL7 CUX2 CWC25 CX3CR1 CXCL14 CXCR3 CYB5B CYBA CYBC1 CYCS CYFIP2 CYP1B1 CYP4F11 CYP51A1 CYTH1 DAG1 DAGLA DAP3 DAPP1 DARS2 DBR1 DCAF11 DCAF4 DCK DCLK2 DCTD DCTN5 DCUN1D1 DDAH2 DDB2 DDIT4 DDO DDOST DDR1 DDR2 DDT DDX31 DDX43 DDX46 DDX52 DEAF1 DECR1 DECR2 DELE1 DENND1B DENND5B DERA DGKZ DGLUCY DHCR7 DHODH DHPS DHRS12 DHX34 DHX8 DIAPH2 DIP2C DIPK1A DIRAS2 DKC1 DLD DLG3 DLGAP5 DLX5 DMPK DNAH17 DNAH7 DNAJA1 DNAJA3 DNAJB1 DNAJB2 DNAJB6 DNAJB9 DNAJC1 DNAJC16 DNAJC22 DNAJC28 DNAJC3 DNAJC4 DNAJC9 DNAL4 DNASE2 DNMT1 DNMT3A DNMT3B DNTTIP2 DOK2 DOLK DPAGT1 DPF2 DPH2 DPP4 DPYSL2 DRAP1 DSC2 DSC3 DSG2 DSP DST DTX3 DTYMK DUS1L DUS2 DUSP14 DUSP7 DYM DYNLL1 DYNLRB1 DYRK1B DYRK2 E4F1 EBP ECH1 ECHDC2 ECI2 ECM1 EDC3 EDC4 EDEM1 EDF1 EDIL3 EDN1 EDN3 EEF1D EEF2 EFCAB11 EFCAB14 EFCC1 EFEMP2 EFHD1 EFNB2 EFR3B EFS EGFR EHBP1 EHF EHMT2 EIF3H EIF4A3 EIF4B EIF4E EIF4EBP1 EIF4H EIF5 EIF6 ELAC2 ELF1 ELMO3 EMC1 ENC1 ENOPH1 ENTREP1 ENTREP2 EPB41L2 EPB41L4A EPHA1 EPHB1 EPM2A EPS15L1 EPS8 ERAP1 ERBB2 ERBB3 ERBB4 ERG28 ERICH1 ERN1 ERO1B ERP44 ESM1 ESRP2 ETFB ETV6 EVA1B EXO1 EXOG EXOSC10 EXOSC2 EXOSC7 EXOSC8 EXOSC9 EXT1 EXTL1 EXTL3 EZH2 EZR F10 FABP5 FAM117A FAM149B1 FAM168B FAM184A FAM222B FAM234B FAM53B FAM8A1 FAS FASN FASTKD2 FBL FBXL15 FBXL7 FBXO46 FBXO5 FCN3 FDFT1 FEM1B FEN1 FFAR3 FGF1 FGF2 FH FHL1 FHL2 FHL3 FIBP FICD FILIP1L FJX1 FKBP11 FKBP1A FKBP1B FKBP3 FKBP4 FKBP8 FKRP FKTN FLNB FLOT2 FLT3LG FLT4 FMNL1 FMO3 FN1 FNBP4 FOSL1 FOXC1 FOXC2 FOXJ2 FOXJ3 FOXM1 FPR3 FRMPD1 FSD1 FSTL1 FTL FUBP3 FUT1 FUT8 FUT9 FZD2 FZD4 FZD7 G3BP1 G6PC3 G6PD GABARAPL2 GABBR2 GABPB1 GABRA1 GABRA3 GABRG3 GAD2 GADD45GIP1 GAGE1 GAL3ST1 GALNT11 GALNT2 GAN GAR1 GAREM1 GAS2L1 GATAD2A GBF1 GBP2 GCC1 GCFC2 GCLM GDE1 GDF10 GDF15 GDI2 GEMIN4 GFPT1 GFUS GGCX GGH GGNBP2 GGT5 GINS2 GJA1 GJB3 GJC1 GLB1 GLE1 GLOD4 GLRX GLRX3 GLRX5 GLS GLT8D1 GMFB GNAI2 GNAI3 GNE GNG12 GNG3 GNL3 GNLY GNRH1 GOT2 GPC4 GPI GPLD1 GPM6A GPNMB GPR153 GPR162 GPR176 GPR37L1 GPR63 GPR65 GPRC5B GPX1 GPX3 GPX4 GRB14 GRB2 GRB7 GREM1 GRIA2 GRIK1 GRM3 GRN GRWD1 GSAP GSDMB GSE1 GSR GSTA3 GTF2A2 GTF2H5 GTF3A GTSE1 GYPC GYS2 H1-2 H2AC13 H2AZ1 HACD1 HADH HAPLN1 HAT1 HAX1 HBS1L HCFC2 HDAC1 HDAC11 HDAC2 HDAC3 HDAC6 HDGF HEATR1 HEATR6 HERC5 HES2 HGD HIBCH HIGD1A HIKESHI HIPK2 HIVEP1 HJURP HK3 HLTF HMG20B HMGA2 HMGB2 HMGCS1 HMGN3 HMMR HMOX1 HNRNPA3 HNRNPAB HNRNPC HNRNPD HNRNPH3 HNRNPK HNRNPM HNRNPUL1 HOMER1 HOOK2 HOXA2 HOXA3 HOXB5 HOXB7 HOXC4 HOXC6 HPD HPRT1 HRAS HRH3 HSD17B10 HSD17B11 HSD17B2 HSD17B7 HSPA1L HSPA4 HSPA8 HSPB1 HSPB6 HSPB7 HSPD1 HSPE1 IARS2 ICAM3 ICMT ICOSLG IDE IDUA IER3 IER5 IFI16 IFITM2 IFNAR1 IFNAR2 IFRD2 IFT122 IFT140 IFT57 IGBP1 IGF1R IKZF2 IKZF3 IL10RB IL16 IL18RAP IL1A IL1RAPL1 IL24 IL36R IL6R IL6ST IL7 ILK IMP3 IMPA2 IMPDH2 INF2 ING4 INPP1 INSR INTS5 INTS8 IP6K2 IPO13 IPO5 IQSEC1 IQSEC3 IRAK4 IRF2 ISOC2 ITCH ITGA2 ITGA9 ITGAM ITGB1BP1 ITGB1BP2 ITGB3BP ITGB5 ITGB7 ITIH3 ITM2A ITPKC ITSN2 IVD JCAD JMJD6 JPH2 JPT1 JTB KANK2 KANK3 KARS1 KAT7 KATNA1 KBTBD2 KCNA1 KCNA5 KCNB1 KCNC1 KCND3 KCNH2 KCNH6 KCNJ9 KCNK2 KCNQ2 KCTD12 KCTD15 KCTD20 KDM2A KDM5C KHDC4 KHDRBS2 KHK KIAA0319 KIAA0586 KIF11 KIF14 KIF17 KIF18B KIF20A KIF22 KIF23 KIF2A KIF2C KIRREL1 KLF10 KLF2 KLF3 KLF5 KLF8 KLHDC4 KLHL18 KLHL22 KLHL24 KLHL26 KLHL29 KLHL4 KLK13 KLKB1 KLRD1 KMT5A KPNA4 KRABD4 KRCC1 KREMEN2 KRT10 KRT18 KRT2 KRT32 KRT37 KRT7 KRT75 KRT8 LAD1 LAGE3 LAMC1 LANCL1 LAP3 LARS2 LASP1 LAX1 LBP LBR LCMT2 LCOR LDAF1 LDHB LDLRAP1 LEMD3 LGALS1 LGALS2 LGMN LHPP LIG1 LILRB4 LIMS1 LMNB1 LMNB2 LONRF3 LOXL2 LPAR2 LPAR6 LPGAT1 LPP LRBA LRCH3 LRIF1 LRP10 LRPAP1 LRRC14 LRRC41 LRRC47 LRRC49 LRRK1 LSM1 LSM2 LSM3 LSM4 LSM5 LSM6 LSM8 LSS LST1 LUZP2 LY6E LYPLA1 LYST M6PR MAB21L4 MAD2L1 MAG MAGED2 MAGI2 MALL MALT1 MAN1A2 MAN1C1 MAN2C1 MAP1B MAP2K2 MAP2K3 MAP2K5 MAP3K10 MAP3K4 MAP3K7 MAP4K4 MAPK1IP1L MAPK6 MAPK8IP2 MAPK9 MAPKAPK2 MARK1 MARK3 MAST1 MAST2 MAST3 MATCAP2 MATK MATN1 MBTD1 MBTPS1 MBTPS2 MC4R MCM2 MCM3 MCM5 MCOLN3 MDH2 MDN1 ME1 MEAK7 MED12 MED21 MED22 MED28 MELK MEST MET METAP1 METTL17 METTL2B METTL4 METTL8 METTL9 MFN1 MFN2 MFSD1 MGAT2 MGAT3 MGLL MGST3 MICAL3 MICALL1 MICU1 MICU2 MID2 MIF MILR1 MKNK1 MKRN1 MLEC MLF2 MLH1 MLLT11 MLX MLXIP MLXIPL MMD MME MMP24 MMP27 MN1 MNMIP1 MOB3B MOBP MOCS1 MORF4L1 MPC1 MPC2 MPG MPHOSPH9 MPV17 MPZL1 MRAS MROH7 MRPL12 MRPL15 MRPL17 MRPL19 MRPL20 MRPL23 MRPL24 MRPL33 MRPL34 MRPL35 MRPL57 MRPL9 MRPS12 MRPS14 MRPS16 MRPS2 MRPS28 MRPS30 MRPS33 MRPS7 MS4A4A MS4A6A MSL1 MSN MSRB2 MT1M MTERF3 MTHFD2 MTHFSD MTIF2 MTMR3 MTMR6 MXRA7 MXRA8 MYBBP1A MYBL2 MYBPH MYCBP MYCBP2 MYDGF MYF5 MYL12A MYL4 MYL9 MYLIP MYO15B MYO5A MYO6 MYT1 MZB1 N4BP2L1 N4BP3 NAA40 NAP1L1 NAPG NAV2 NAV3 NAXD NBN NCAM2 NCAPG NCAPG2 NCAPH NCBP2 NCF4 NCLN NCOA4 NDC80 NDUFA1 NDUFA3 NDUFA8 NDUFAF3 NDUFAF4 NDUFB1 NDUFB11 NDUFB3 NDUFC1 NDUFS3 NEBL NECAP1 NECAP2 NEDD4 NEFM NEK1 NEK2 NELFB NELFCD NES NET1 NEU1 NEUROD6 NFATC1 NFIB NFKBIA NHERF1 NID1 NIN NIP7 NIPA2 NIPBL NIPSNAP3B NIT2 NKIRAS2 NKX3-1 NMD3 NME4 NME7 NNAT NOC2L NOC4L NOD1 NOL8 NOP56 NOSIP NOVA2 NPC2 NPEPL1 NPIPB3 NPM1 NPY NQO1 NR2F6 NR6A1 NRAS NRDE2 NRIP1 NRP2 NRXN2 NSD2 NSUN5 NT5DC2 NTHL1 NTM NUDCD3 NUDT18 NUDT4 NUMA1 NUP160 NUP205 NUP37 NUP54 NUP58 NUP62 NUP62CL NUP85 NUPR1 NUSAP1 NVL NXF3 NXPH3 NXPH4 NXT1 OAT OCEL1 OGFOD1 OGFR OGG1 OGT OLAH OLFML2B ORC1 ORC2 ORMDL2 OSBP2 OSBPL10 OSBPL11 OSBPL2 OXA1L OXLD1 OXSR1 P2RY1 P3H1 P3H4 P4HB PABPC1 PABPC4 PACC1 PACRG PAFAH1B1 PAFAH1B3 PAFAH2 PAK4 PALM PAM PAOX PAPOLA PAPPA PARL PARN PARP1 PARP2 PARP3 PATJ PATZ1 PAX6 PBK PBLD PCBD1 PCBP1 PCBP2 PCCB PCDH12 PCDH7 PCDH8 PCDHB11 PCDHB3 PCGF1 PCLAF PCM1 PCMT1 PCNA PCNX1 PCNX2 PCOLCE2 PCSK1 PCYT1B PDAP1 PDCD2 PDCD4 PDCD5 PDE4A PDE5A PDE6B PDE6D PDE7B PDE8A PDE9A PDHX PDIA4 PDIA5 PDK3 PDLIM2 PDS5A PDXDC1 PDZD8 PDZRN4 PEBP1 PEG10 PEMT PEPD PER1 PEX1 PEX26 PFAS PFKL PFKP PFN1 PFN2 PGAM1 PGBD5 PGK1 PGM5 PGPEP1 PGS1 PHACTR4 PHB1 PHB2 PHF3 PHGDH PHKB PHLDA3 PI4K2A PICALM PIERCE1 PIGK PIGL PIK3C3 PIK3CA PIK3IP1 PIK3R1 PIP4K2B PIP5K1A PITPNB PITRM1 PKIG PKM PKN1 PKP3 PLA2G12A PLA2G15 PLA2G4A PLA2G7 PLAAT3 PLAC8 PLAGL1 PLBD1 PLCB2 PLCH2 PLEK PLEKHA1 PLEKHF1 PLEKHH3 PLEKHO2 PLK1 PLOD1 PLOD2 PLOD3 PLPBP PLSCR4 PLTP PLXNA1 PLXNB3 PMF1 PMM2 PNISR PNKP PNO1 PNP PNPLA4 PNPO POLA2 POLB POLDIP2 POLDIP3 POLE2 POLE3 POLL POLR1E POLR2C POLR2G POLR2H POLR2I POLR2K POLR2L POLR3C POLR3D POLR3G POMP POP4 POP5 POR POU6F1 PPAT PPIA PPIB PPIC PPID PPIF PPIG PPME1 PPOX PPP1CA PPP1R12A PPP1R12B PPP1R1A PPP2R2A PPP2R3A PPP2R3C PPP2R5A PPP2R5B PPP2R5E PPP4R2 PPP6C PPP6R3 PRAF2 PRC1 PRCP PRDM10 PRDM13 PRDM2 PRDM5 PRDX1 PRDX2 PRDX4 PRIM1 PRIM2 PRKAB2 PRKACA PRKACB PRKAG1 PRKAR2A PRKCA PRKCG PRKCQ PRKCZ PRMT1 PRMT2 PRMT5 PRODH PROM1 PRORP PROZ PRPF19 PRPF39 PRPF4 PRPS1 PRPS2 PRR3 PRRC1 PRSS3 PRUNE2 PSAT1 PSEN2 PSG2 PSIP1 PSKH1 PSMA3 PSMA4 PSMA7 PSMB2 PSMB4 PSMB5 PSMB6 PSMB7 PSMB8 PSMC1 PSMC3IP PSMD10 PSMD4 PSMD8 PSMD9 PSME1 PSME2 PSME3 PSME3IP1 PSMG1 PSTPIP1 PTAFR PTBP1 PTCH1 PTGDS PTGES2 PTGS1 PTK2B PTOV1 PTP4A2 PTPN1 PTPN11 PTPN12 PTPN18 PTPN2 PTPRC PTPRF PTPRH PTPRO PTRH2 PTX3 PUF60 PUS7 PXDN PXMP2 PYCR1 PYGL PYROXD1 QDPR QTRT1 RAB11A RAB15 RAB31 RAB3GAP1 RAB40C RAB5IF RAB6B RABAC1 RAC1 RACGAP1 RAD51C RAD54B RAE1 RALB RAMP1 RAMP2 RAN RAP1A RAP1GAP RAP2B RAPGEF3 RARA RARRES2 RASGRP1 RASGRP3 RASL11B RBCK1 RBFOX2 RBM10 RBM14 RBM15 RBM22 RBM23 RBM28 RBM42 RBPMS RCBTB2 RCN1 RCOR3 RDH5 REEP4 RENBP REPIN1 RERE RERGL REV1 REV3L RFC1 RFC2 RFC5 RFTN1 RFX3 RGCC RGS10 RGS14 RGS20 RHBDF1 RHEB RHOA RHOQ RING1 RINT1 RIPK1 RIPOR1 RIT1 RIT2 RITA1 RLF RMDN1 RMI1 RNASEH2A RNF10 RNF128 RNF2 RNF34 RNH1 RNMT ROCK2 RPA1 RPAP2 RPIA RPL12 RPL13 RPL13A RPL14 RPL15 RPL19 RPL23A RPL27 RPL28 RPL30 RPL31 RPL32 RPL34 RPL35 RPL36 RPL36AL RPL37 RPL38 RPL41 RPL5 RPL6 RPL7A RPLP0 RPN2 RPP30 RPP40 RPS12 RPS13 RPS15A RPS2 RPS21 RPS24 RPS27 RPS29 RPS3 RPS3A RPS4X RPS4Y1 RPS6 RPS6KA4 RPS6KA6 RRAD RRM1 RRM2 RRP1 RRP1B RRP8 RSAD1 RTCB RTN2 RTP4 RTRAF RUBCNL RUNX1T1 RUVBL1 RUVBL2 RWDD1 RXYLT1 RYR3 S100A13 S100A6 S100A8 S100A9 S100P S1PR1 S1PR5 SAC3D1 SACK1E SACM1L SACS SALL2 SAMD9 SAMSN1 SAR1A SASH3 SATB2 SAV1 SCAF8 SCAMP3 SCAMP5 SCAND1 SCARB1 SCCPDH SCGB1D2 SCN2B SCN3B SCNN1D SCRIB SCYL2 SDAD1 SDC3 SDHB SDHC SEC11A SEC22A SEC24A SECISBP2L SEH1L SEL1L3 SELE SELENOP SELENOT SEMA5A SENP3 SENP7 SEPHS1 SERBP1 SERF2 SERINC5 SERPINB13 SERPINB6 SERPINE2 SERTAD2 SERTAD3 SETD3 SF3A1 SF3B5 SFPQ SFRP1 SFRP4 SFXN1 SGCB SGCD SGPP1 SH2B1 SH2D3A SH3TC1 SH3TC2 SHB SHCBP1 SHFL SHLD2 SHMT1 SHMT2 SHOC2 SHQ1 SIAH2 SIGLEC9 SIN3B SIRT2 SIT1 SKIC8 SKP1 SLA SLC12A4 SLC12A6 SLC13A3 SLC14A2 SLC15A3 SLC16A3 SLC16A4 SLC17A9 SLC19A2 SLC1A6 SLC24A3 SLC25A13 SLC25A15 SLC25A23 SLC25A3 SLC25A32 SLC25A4 SLC25A44 SLC25A46 SLC25A5 SLC25A6 SLC27A6 SLC28A3 SLC2A11 SLC2A6 SLC33A1 SLC35B1 SLC35E1 SLC35F2 SLC35F6 SLC37A1 SLC38A1 SLC38A2 SLC38A7 SLC39A4 SLC41A3 SLC4A8 SLC52A1 SLC6A9 SLC75A1 SLC7A5 SLC7A7 SLC8A1 SLC8B1 SLC9A2 SLC9A5 SLC9A7 SLCO1A2 SLIRP SLIT3 SLK SMAD5 SMARCA2 SMARCA4 SMARCC1 SMARCD1 SMARCD2 SMARCE1 SMC1A SMC3 SMC4 SMPDL3A SMPX SMS SNAI1 SNAPC5 SNF8 SNRNP200 SNRNP40 SNRPD3 SNRPE SNRPF SNRPG SNU13 SNUPN SNW1 SNX11 SNX13 SNX16 SNX6 SOCS7 SORBS3 SORCS3 SOWAHC SOX13 SP3 SP4 SPAG1 SPAG7 SPARCL1 SPATA2 SPATA2L SPATS2L SPC25 SPDL1 SPINT2 SPON1 SPP1 SPR SPRED2 SPSB1 SPTBN5 SPTLC2 SQSTM1 SREBF1 SREK1IP1 SRRM2 SRSF10 SRSF3 SRSF5 SRSF6 SS18L2 SSBP1 SSH3 SSR1 SSR2 SSR3 SSRP1 SSX2IP ST8SIA5 STAG1 STAM2 STAMBP STAT2 STAT4 STAU2 STEAP4 STEEP1 STIL STIM1 STK16 STK17B STK4 STMN1 STMN3 STN1 STRN STUB1 STX1A STXBP5L SULT2B1 SULT4A1 SUPT16H SUPT3H SUPV3L1 SUV39H1 SUZ12 SYNCRIP SYNDIG1 SYNPO SYPL1 SYT13 SYT5 TAB2 TACC3 TAF10 TAF1B TAF1C TAF6 TAF6L TAGLN2 TAOK2 TAP2 TAPBP TATDN2 TBC1D12 TBC1D15 TBC1D19 TBC1D5 TBC1D8B TBCB TBCC TBCCD1 TBCE TBKBP1 TBL1X TBX19 TCEAL4 TCERG1 TCF7L1 TCIM TCIRG1 TCL1A TCOF1 TDP1 TDRKH TEK TENT4A TEP1 TERF1 TERF2 TES TESC TEX10 TEX261 TFAP2A TFB2M TFDP1 TFF3 TFPI2 TFRC TGFBI TGFBR1 TGIF2 THAP11 THEMIS2 THG1L THTPA THYN1 TIAM1 TIMM13 TIMM50 TIMM8A TIMM9 TIMP2 TIPARP TIPIN TK1 TK2 TKT TLCD3A TLE1 TLE3 TLK1 TLR3 TLR6 TM4SF1 TM6SF1 TM9SF2 TM9SF3 TMCC2 TMEM100 TMEM109 TMEM11 TMEM121 TMEM126B TMEM132A TMEM140 TMEM158 TMEM187 TMEM248 TMEM33 TMEM39B TMEM50A TMEM94 TMEM9B TMOD3 TMPO TMX2 TNFAIP6 TNFRSF10B TNFRSF11A TNFRSF14 TNFRSF17 TNFRSF21 TNFSF12 TNFSF15 TNN TNNI3K TNPO1 TNS2 TNS4 TOM1L1 TOMM20 TOMM22 TOMM34 TOMM70 TOP2A TOP6BL TP53 TP53AIP1 TP53BP2 TP53I11 TPCN1 TPD52L2 TPGS2 TPI1 TPM1 TPMT TPPP3 TPX2 TRA2A TRA2B TRAF2 TRAPPC10 TRAPPC13 TRAPPC2L TREM2 TRIB3 TRIM13 TRIM15 TRIM23 TRIM3 TRIM31 TRIM32 TRIM45 TRIM46 TRIM5 TRIM66 TRIP10 TRIP11 TRIP13 TRIP4 TRIT1 TRMT2A TRMT61B TROAP TRPM2 TSC22D2 TSFM TSKS TSLIG3A TSN TSPAN1 TSPAN15 TSPAN3 TSPAN4 TSPAN5 TSPO TSPYL1 TTC1 TTC13 TTC22 TTC28 TTC33 TTC39A TTK TTLL1 TTLL3 TTLL5 TUBA1A TUBA4A TUBA8 TUBB TUBB4B TUBB6 TUFT1 TUT4 TVP23B TWF2 TWSG1 TXK TXLNA TXLNG TXNDC9 TXNL4A U2AF2 U2SURP UAP1 UAP1L1 UBA1 UBAP1 UBB UBE2A UBE2C UBE2D1 UBE2G2 UBE2I UBE2M UBE2S UBE2W UBE2Z UBE4A UBFD1 UBL4A UBOX5 UBQLN2 UCK2 UCN UFM1 UFSP2 UGCG UGP2 UNC5B UQCRC1 UQCRFS1 UQCRH UQCRQ URB1 URI1 UROS USO1 USP14 USP22 USP3 USP32 USP33 USP34 USP47 USP6NL USP7 UTP18 UTP20 VAPA VAPB VASH1 VASP VAT1 VCAN VCL VCPIP1 VDAC1 VDAC3 VEGFA VEZF1 VGF VGLL4 VPS11 VPS26A VPS35 VPS4A VPS53 VPS72 VPS9D1 VRK1 WASHC4 WBP1L WBP2 WDHD1 WDR1 WDR26 WDR4 WDR41 WDR74 WDR82 WDTC1 WHRN WLS WNT6 XAB2 XBP1 XPNPEP3 XPO1 XPO6 YBX1 YIF1A YIPF1 YKT6 YME1L1 YRDC YWHAB YWHAE YWHAH YY1AP1 ZBED8 ZBTB10 ZBTB14 ZBTB38 ZBTB48 ZBTB5 ZBTB7B ZC3H13 ZC3H14 ZC3H3 ZC3H4 ZCCHC4 ZCWPW1 ZDHHC13 ZDHHC18 ZDHHC6 ZFAND1 ZFP36 ZFX ZFYVE26 ZIC1 ZKSCAN3 ZKSCAN4 ZKSCAN5 ZKSCAN8 ZMYM4 ZNF10 ZNF132 ZNF143 ZNF165 ZNF197 ZNF207 ZNF215 ZNF219 ZNF234 ZNF236 ZNF254 ZNF263 ZNF282 ZNF334 ZNF34 ZNF354A ZNF384 ZNF391 ZNF395 ZNF408 ZNF430 ZNF451 ZNF484 ZNF500 ZNF550 ZNF571 ZNF580 ZNF593 ZNF623 ZNF638 ZNF667 ZNF675 ZNF696 ZNF711 ZNF75D ZNF771 ZNF783 ZNF79 ZNF839 ZNRD2 ZSCAN31 ZSCAN9 ZWINT
